Source: Rummagene, which extracts columns of genes from supplementary tables. Genes are given as human symbols even where the study used another organism, and not in the table's order.

Genes (9): CD276, CD38, CSPG4, ERBB2, FOLH1, GRPR, IL2, MC1R, SSTR2
Column: v1.xml-Table_4-Target

Paper: PMC10613023
